Paper: PMC5513529
Gene lists read by software from the paper's tables and supplementary files (Rummagene). Names were converted to human gene symbols, whatever the organism studied; row order is not kept.

Column: pone.0181349.s001.xlsx-Astrocyte-AD
Caption: by using Disease/Normal ratios to remove the confound of age when comparing between diseases (**S1 Table**)  CNS cell type enriched genes and gene expression changes by disease.(XLSX)  Click here for additional data file
Genes (285): A2M AASS ABCB9 ACOT11 ACSBG1 ACSF2 ACSL6 ACSS1 ADCYAP1R1 ADHFE1 ADORA2B AGT AIFM3 AK4 ALDH1L1 ALDOC ALPK1 ALPL ALS2CL APPL2 AQP4 ARHGEF26 ATP13A4 ATP1A2 ATP1B2 AXL BAALC BHLHE40 BMPR1B BOC C2CD4B C2orf72 C4A C4B CAMK2G CBS CCDC3 CCDC80 CCDC9B CCN1 CCND2 CD44 CECR2 CHRDL1 CHST1 CIDEB CLDN10 CLU CMYA5 COL4A5 CSPP1 CYBRD1 CYP1B1 CYP4F12 DAAM2 DCLK1 DDHD1 DDIT4L DDR2 DHTKD1 DIO2 DIPK1C DMD DNALI1 DRP2 DTNA ECHDC2 EEPD1 EGFR ELOVL2 EMP2 ENTPD2 EPHB3 EPHX2 ERBB2 ETV4 EVC EZR F3 FABP7 FADS2 FAM181A FGD4 FGD6 FGF1 FGF2 FGFR1 FGFR2 FGFR3 FJX1 FOLH1 FOS FRAS1 FXYD1 GABBR2 GABRA4 GABRB1 GABRG1 GAS1 GDPD2 GFAP GJA1 GJB6 GLDC GLI1 GLI3 GLIS3 GLUD1 GLUD2 GPAM GPR156 GPT GREB1 GRIN2C GRK3 GRM3 GRM5 GULP1 HECTD2 HES5 HEY2 HIF3A HSD11B1 HTRA1 ID3 ID4 IGDCC4 IGFBP2 IL17RD IRS2 ITGA6 ITGA7 KCNC4 KCNN2 KCNN3 KLF15 KLF4 LENG8 LGI4 LGR4 LIX1 LRATD1 LRIG1 LRRC23 LRRK2 LRTM2 LTBP1 MACF1 MAP7D3 MAPK4 MCC MEGF10 MFAP3L MFGE8 MGST1 MLC1 MMP14 MTMR11 MUC1 MYLK2 MYORG NCAN NDP NDRG2 NEK8 NGEF NHERF1 NHSL1 NMB NOTCH2 NOTCH3 NPAS2 NPAS3 NPFF NPHP3 NR2E1 NR4A2 NR4A3 NRARP NTRK3 NTSR2 OTX1 P2RX6 P4HA2 P4HA3 PALLD PAMR1 PAPSS2 PAQR6 PAX6 PBXIP1 PCDHGC5 PDE9A PDGFRB PDK4 PER3 PHKG1 PIERCE1 PIPOX PLAGL1 PLCH1 PLD2 PLPP3 PLXNB1 POU3F2 PPARA PPP1R3C PROCA1 PRODH PRRX2 PTAR1 PTCH1 PTN PTPN13 PTPRZ1 RANBP3L RASA2 RASGRP1 RASL11B RBPMS2 RDH5 RFX4 RGMA RGS20 RGS7 RNF215 RORB RSPH1 S1PR1 SCARA3 SCG3 SFRP1 SFXN5 SH3PXD2B SIX5 SLC13A3 SLC13A5 SLC14A1 SLC15A2 SLC1A2 SLC1A3 SLC1A4 SLC25A18 SLC25A34 SLC27A1 SLC39A12 SLC4A4 SLC6A1 SLC6A11 SLC7A10 SLC7A11 SLC7A2 SMYD1 SNCAIP SNED1 SNORC SORCS2 SORL1 SOX1 SOX2 SOX9 SPARCL1 SPRY2 ST6GALNAC5 STK38L STON2 SYNE1 TGFB2 THBS4 TIMP3 TLCD1 TMEM200C TPBG TRIL TRIM9 TRPS1 TSKU TST TULP3 UCP3 UPP1 VAV3 VEGFA WWC1 ZNRF3

Column: pone.0181349.s001.xlsx-Astrocyte-MS
Genes (194): A2M ABCB9 ACOT11 ACSBG1 ACSL6 ACSS1 ADHFE1 ADORA2B ADRA2A AGT ALDH1L1 ALDOC ALPL AMOT AQP4 AQP9 ATP1A2 ATP1B2 AXL BAALC BDNF BOC CA5B CA8 CAMK2G CAPN11 CBS CCDC3 CCN1 CCND2 CD44 CHST1 CLDN10 CLU CMYA5 COL4A5 CRB2 CTH CYBRD1 CYP1B1 DAAM2 DDIT4L DDR2 DGKB DHTKD1 DIO2 DMD DNAI1 DNALI1 DTNA DYNLRB2 ECHDC2 EGFR EPHX2 F3 FABP7 FADS2 FGFR3 FJX1 FOS FRAS1 FRMPD1 FXYD1 GABBR2 GABRB1 GAS1 GCNT4 GFAP GJA1 GJB6 GLB1L GLDC GLUD1 GPAM GPC4 GPC6 GPT GREB1 GRHL1 GRIN2C GRM3 GRM5 HECTD2 HES5 HEY2 HSD11B1 HTRA1 HYAL1 ID3 ID4 IGFBP2 IRS2 KCNC4 KCNN2 KCNN3 KLF15 LENG8 LGI4 LGR4 LIX1 LRIG1 LRRC23 MACF1 MAMDC2 MAPK4 MFGE8 MGST1 MTMR11 MUC1 MYLK2 NDP NDRG2 NGEF NHERF1 NPAS2 NPAS3 NPHP3 NR2E1 NR4A2 NTRK3 NTSR2 P4HA2 PALLD PAPSS2 PAQR6 PAX6 PDE9A PDGFRB PDK4 PDPN PDYN PER3 PIERCE1 PLA2G7 PLCD4 PLD2 PLXNB1 POU3F2 PPIL6 PPP1R3C PROCA1 PRODH PTN PTPN13 PTPRZ1 RASA2 RASGRP1 RASL11A RASL11B RAVER2 RBPMS2 RDH5 RGMA RGS20 RGS7 RORB SCARA3 SCG3 SFRP1 SFXN5 SH3PXD2B SIX5 SLC13A5 SLC15A2 SLC1A2 SLC1A3 SLC1A4 SLC25A18 SLC25A34 SLC27A1 SLC39A12 SLC4A4 SLC6A1 SLC7A10 SLC7A2 SNCAIP SORCS2 SORL1 SOX9 SPARCL1 SPRY2 ST6GALNAC5 STK38L THBS4 TNFRSF19 TRIM9 TRPS1 TST TULP3 UCP3 UPP1 VAV3 WNT7A WWC1

Column: pone.0181349.s001.xlsx-Astrocyte-PD
Genes (171): A2M ABCB9 ACSBG1 ACSL6 ACSS1 ADCYAP1R1 ADHFE1 AGT AIFM3 AK4 ALDH1L1 ALDOC ALS2CL AQP4 AQP9 ARHGEF26 ATP1A2 ATP1B2 AXL BAALC BHLHE40 BMPR1B BOC C2orf72 C4A C4B CAMK2G CCDC3 CCND2 CHST1 CIDEB CLDN10 CLU CMYA5 CYBRD1 CYP4F12 DAAM2 DCLK1 DDR2 DHTKD1 DIPK1C DNALI1 DRP2 DTNA EGFR EMP2 EPHB3 ERBB2 ETV4 EZR FABP7 FADS2 FGD4 FGF1 FGFR1 FGFR2 FGFR3 FOLH1 FOS FXYD1 GABBR2 GABRA4 GABRB1 GDPD2 GFAP GJA1 GJB6 GLI3 GLUD1 GLUD2 GPR156 GRIN2C GRM3 GRM5 HSD11B1 HTRA1 ID4 IRS2 ITGA7 KCNC4 KCNN3 KLF15 LGI4 LRATD1 LRIG1 LRRC23 MACF1 MEGF10 MFAP3L MGST1 MLC1 MMP14 MUC1 MYLK2 NCAN NDRG2 NGEF NHERF1 NMB NOTCH2 NOTCH3 NPAS2 NR2E1 NRARP NTRK3 NTSR2 P2RX6 P4HA3 PALLD PAMR1 PAQR6 PAX6 PBXIP1 PCDHGC5 PDGFRB PDK4 PLD2 PLPP3 PLXNB1 PPARA PPP1R3C PROCA1 PRODH PRRX2 PTAR1 PTN PTPRZ1 RASL11B RDH5 RFX4 RGMA RGS7 RNF215 RORB S1PR1 SCARA3 SFXN5 SH3PXD2B SIX5 SLC13A3 SLC1A2 SLC1A3 SLC1A4 SLC25A18 SLC27A1 SLC4A4 SLC6A1 SLC7A2 SORL1 SOX2 SOX9 SPARCL1 SPRY2 ST6GALNAC5 STON2 SYNE1 SYPL2 TGFB2 THBS4 TIMP3 TPBG TRIL TRIM9 TRPS1 TSKU TST TULP3 VEGFA VIT WWC1 ZNRF3

Column: pone.0181349.s001.xlsx-Endothelia-AD
Genes (251): ABCB1 ABCG2 ABLIM1 ACSS3 ACVRL1 ADCY4 ADM AHNAK AKAP12 AKR1C1 AKR1C2 AKR1C3 ALDH1A1 ANGPTL4 ANKRD37 ANXA1 ANXA2 APCDD1 APLN APLNR APOLD1 ARHGAP18 ARHGAP29 ARHGEF15 ART3 ATP10A ATP10D BAMBI BCAM BCL6B BEST1 BOK BSG C16orf89 C1orf115 C1orf54 CAPG CAST CAVIN1 CAVIN2 CD109 CD151 CD300LG CD34 CD40 CD55 CD93 CDC42EP3 CES2 CGNL1 CHRNB1 CLDN5 CLDN6 CLEC14A CLEC2D CLIC5 CMTM8 CNN2 COL4A1 COL4A2 COXFA4L2 CREM CRYBG3 CSF3 CSRP2 CTSL CYYR1 DEF6 DENND3 DEPP1 DES DLC1 DLL4 DOK4 DRC9 DYSF ECM1 EFNA1 EGFL7 EGFL8 EHD2 EMCN ENG EPHB4 ESAM FAM110D FAM13A FBLN5 FLT1 FN1 FOXC1 FOXF2 FOXQ1 FXYD5 FZD4 GARIN4 GATA2 GCOM1 GIMAP1-GIMAP5 GIMAP4 GIMAP5 GIMAP6 GJA4 GJC1 GNG11 GPIHBP1 GRB10 GSTT2 GSTT2B HEG1 HIGD1B HSF4 HSPA12B HSPB1 HSPG2 HTR2A ICAM2 IFI44 IFITM2 IFITM3 IGFBP7 IL17RC IL1R1 ITM2A JAG2 JCAD KANK3 KCNJ2 KCNJ8 KCNQ1 KITLG LEF1 LRRC32 LTBP4 MADCAM1 MAOA MAPK12 MGP MICA MICB MMP25 MMRN2 MSRB3 MSX1 MYO1B MYOF NAMPT NES NET1 NOTCH4 NOTUM NRP1 OCLN OSMR PALM2AKAP2 PCP4L1 PDE5A PEAR1 PECAM1 PLK2 PLS3 PLTP PODXL PRKCH PRKD2 PTGES PTPRB RAB11FIP1 RAI14 RAMP2 RASD1 RASGRP3 RASIP1 RASSF3 RBPMS RET RFLNB RGS5 RHOBTB1 RHOD RHOJ ROBO4 S100A11 SCGB3A1 SDCBP2 SELENOP SEMA7A SERPINA1 SERPINA3 SERPINB6 SERPINB9 SERPINH1 SGMS1 SGPP2 SHE SHROOM4 SIGIRR SLC16A1 SLC16A9 SLC2A1 SLC35D2 SLC35F2 SLC38A11 SLC38A5 SLC39A10 SLC39A8 SLC40A1 SLC43A3 SLC7A1 SLC7A5 SLCO1A2 SLCO1C1 SLFN5 SMAD6 SMTN SNTB2 SPOCK2 SRARP SRGN SYT15 TBX3 TBXA2R TCF7 TEAD4 TEK TFRC TGFBR3 THSD1 TIAM1 TIE1 TIMP1 TINAGL1 TIPE1 TM4SF1 TMEM88 TMSB10 TNFRSF10B TNFRSF10C TNFSF10 TPD52L1 TPM4 TRIM16 UACA USHBP1 VIM VSIG2 VWA1 VWF WFDC1 WWTR1 XAF1

Column: pone.0181349.s001.xlsx-Endothelia-MS
Genes (178): ABCB1 ABCC4 ABLIM1 ACVRL1 ADAMTSL2 ADCY4 ADM ADORA2A AHNAK AKAP12 AKR1C3 ALDH1A1 ANGPTL4 ANKRD37 ANXA1 ANXA3 APCDD1 APOLD1 ART3 BAMBI BOK BSG C1orf115 C1orf54 CA4 CAST CAVIN1 CAVIN2 CD151 CD55 CDH5 CES2 CGNL1 CHRNB1 CLDN5 CLEC1A CLEC2D CLIC5 CMTM8 COL4A1 COL4A2 CSRP2 CTSL CYYR1 DENND2C DENND3 DEPP1 DLC1 DOK4 DRC9 DYSF EFNA1 EGFL7 ENG ETS1 FBLN5 FGD5 FLI1 FLT4 FOXC1 FOXF2 FOXQ1 FXYD5 FZD4 GBP2 GIMAP4 GIMAP5 GIMAP7 GIMAP8 GJA4 GNG11 GRB10 HIGD1B HSF4 HSPA12B HSPB1 HTR2A ICAM2 IFI44 IFITM2 IFITM3 IGFBP7 IL27RA ITM2A JAG2 KCNJ2 KCNJ8 KITLG KTI12 LAMA4 LAMB1 LEF1 LNX2 LRRC32 LTBP4 MAOA MAPK12 MGP MICA MLKL MPP7 MSRB3 MSX1 MYO1B NAALAD2 NES NET1 NMI NOS3 NOTCH4 NRP1 PDE5A PECAM1 PGM5 PLK2 PLS3 PLTP PODXL PPEF1 PPIC PPM1J PRKCH PRKD2 PROM1 PTGES PTPRB RAI14 RASD1 RASGRP3 RASIP1 RGS5 RHOJ S100A11 SAMD9L SDCBP2 SELENOP SERPINA1 SERPINB6 SIGIRR SLC16A9 SLC2A1 SLC35D2 SLC35F2 SLC38A5 SLC39A10 SLC39A8 SLC7A1 SLC7A5 SLCO1C1 SLCO2A1 SMAD6 SNTB2 SOX18 SOX7 SPOCK2 SRARP SYT15 TBX1 TCEA3 TEK TFPI TFRC TGFBR3 TIAM1 TIE1 TIMP1 TIPE1 TM4SF1 TMEM88 TMSB10 TPD52L1 TPM4 USHBP1 VIM VWA1 VWF WFDC1 ZNF366

Column: pone.0181349.s001.xlsx-Endothelia-PD
Genes (151): ABCG2 ABLIM1 ADCY4 AHNAK AKAP12 AKR1C1 AKR1C2 ANKRD37 ANXA2 APCDD1 APLN APLNR APOLD1 ARHGAP29 ARHGEF15 ARHGEF5 ATP10A BCAM BCL6B BEST1 BOK BSG C1orf115 C1orf54 CAST CAVIN1 CD151 CD34 CD40 CES2 CGNL1 CLDN5 CLDN6 CLEC14A CLEC2D CLIC5 CLIC6 CREM CRYBG3 CSF3 CSRP2 CTSL DENND3 DEPP1 DLC1 DLL4 DRC9 DYSF ECM1 EGFL7 EGFL8 EHD2 ENG EPHB4 ESAM FAM13A FLT1 FLVCR2 FN1 FOXC1 FXYD5 FZD4 GCOM1 GIMAP1-GIMAP5 GIMAP5 GJA4 GJC1 GPIHBP1 GRB10 HEG1 HIGD1B HSF4 HSPB1 HTR2A HTRA3 ICAM2 IFITM2 IFITM3 IGFBP7 IL17RC IL2RG ITM2A JAG2 KCNE3 KCNJ2 KCNQ1 KITLG LRRC32 MAOA MAPK12 MMP25 MYO1B NAMPT NES NOTUM PALM2AKAP2 PECAM1 PLK2 PLS3 PLTP PODXL PRKD2 PTGES RASD1 RASIP1 RET RFLNB RGS5 RHOD S100A11 SDCBP2 SELENOP SEMA7A SERPINA3 SERPINB6 SERPINH1 SGPP2 SIGIRR SLC16A1 SLC16A9 SLC22A8 SLC2A1 SLC39A10 SLC43A3 SLC7A1 SLC7A5 SLCO1C1 SNTB2 SPOCK2 SRARP SRGN STC1 TBXA2R TCF7 TEAD4 TEK TFRC TGFBR3 TIAM1 TIMP1 TINAGL1 TM4SF1 TMSB10 TNFRSF10A TPD52L1 TPM4 TTR VIM VWA1 VWF WFDC1

Column: pone.0181349.s001.xlsx-Microglia-AD
Genes (247): ABCA9 ABCC3 ABI3 ADAP2 ADORA3 AIF1 ALOX5AP APBB1IP ARHGAP22 ARHGAP30 ARHGAP4 ARHGAP45 ARHGAP9 ARHGDIB ARL4C ASB10 ASB2 B4GALT1 BATF BATF3 BCL3 BTK C11orf96 C1QA C1QB C1QC C1RL C1orf162 C2 C3AR1 CABLES1 CAPN3 CARD9 CCDC88B CCL22 CCR1 CD14 CD163 CD180 CD22 CD300A CD300LB CD4 CD5 CD53 CD74 CD83 CDH23 CEBPA CEBPB CLCF1 CMTM7 CORO1A CSF1R CSF3R CST3 CTSD CTSS CX3CR1 CXCL16 CYBA CYBB CYTH4 DAGLB DENND1C DNASE2 DOK1 EFHD2 EMP3 ENTPD1 FCER1G FCGR1A FCGR3A FCGR3B FGD2 FHOD1 FMNL1 FOLR2 FYB1 GAL3ST4 GLIPR1 GMIP GPR34 GPR35 GPSM3 GRN GSDMD GUCA1A HAVCR2 HCLS1 HCST HEXA HEXB HFE HK2 HLA-DMB HLA-DOA HLA-DRB1 HLA-DRB5 HP HPN HPR HSPA1A HSPA1B HSPB3 HVCN1 ICAM1 ICOSLG IER5 IKZF1 IL17RA IL1RN IL27 IL4R INPP5D IRAG2 IRF5 IRF8 ITGAE ITGB2 ITGB5 KCNK12 LAIR1 LAPTM5 LAT2 LCP2 LGMN LIMD2 LPCAT2 LPXN LRCH4 LRRC25 LST1 LY86 LYL1 MAFB MAN2B1 MLXIPL MS4A6A MS4A7 MYBPC3 MYO1F MYO7A NAB2 NAIP NCKAP1L NEURL3 NFAM1 NFKBID NLRP1 NPL OLFML3 OSGIN1 P2RX1 P2RY12 PARVG PDCD1 PHYHD1 PIK3AP1 PIK3CD PILRA PILRB PLCB2 PLEK PLEKHO1 PLEKHO2 PSMB8 PTAFR PTGS1 PTK2B PTPN18 PTPN6 QPRT RAB20 RAB3IL1 RAC2 RASA4 RASA4B RASAL3 RASSF5 RBM47 RCAN1 RENBP RGS10 RGS14 RHBDF2 RILPL2 RPS6KA1 RTN4RL1 RUNX1 S100A8 S100A9 SACK1G SELPLG SERPINF1 SH3BP1 SIGLEC7 SIRPA SIRPB1 SLA SLAMF9 SLC11A1 SLC15A3 SLC17A9 SLC25A45 SLC2A5 SLC7A7 SLCO2B1 SLCO4A1 SP110 SPHK1 SPP1 SQOR STAB1 STAT6 STING1 SULT1A1 SULT1A2 SULT1A3 SULT1A4 TCIRG1 TGFB1 TGFBI TGM2 TICAM1 TICAM2 TIFAB TLR2 TMEM273 TNFAIP2 TNFRSF13B TNFRSF1B TREM2 TRIM14 TSPAN32 TSPAN33 TTC7A TXNIP TYROBP UBA7 UCP2 UNC13D UNC93B1 VSIR WAS ZFHX3 ZFP36

Column: pone.0181349.s001.xlsx-Microglia-MS
Genes (159): ABCA9 ADCY7 ADORA3 ADRB2 AIF1 ALOX5AP ANG APBB1IP ARHGAP25 ARHGAP4 ARHGAP9 ARHGDIB ARL4C ASB2 BTK C1QA C1QB C1QC C1RL C1orf162 CABLES1 CAPN3 CARD9 CCL7 CD14 CD4 CD53 CD68 CD74 CD83 CD86 CDH23 CEBPA CEBPB CH25H CMTM7 CORO1A CSF1R CST3 CTSD CTSZ CXCL1 CXCL16 CYBA CYBB DENND1C DNASE2 DOCK2 EFHD2 EGR2 EMP3 EPSTI1 FCER1G FES FGR FHOD1 FYB1 GAL3ST4 GBGT1 GLIPR1 GMIP GNA15 GPSM3 GRN GUCA1A HAVCR2 HCK HCLS1 HCST HEXB HLA-DMB HPR HSPA1A HSPA1B HSPB3 IER5 IFI30 IGSF6 IL10RA IL21R IL4R INPP5D IRAG2 IRF8 ITGAE ITGAM ITGAX ITGB2 ITGB5 KCNK12 LAPTM5 LCP2 LEFTY1 LGMN LPXN LRCH4 LY86 LYL1 MAFB MS4A7 NAB2 NFKBIE NPL OLFML3 OTULINL PHYHD1 PIK3CD PILRB PLCB2 PLCG2 PLEK PLEKHO1 PRG2 PRMT2IP PSMB8 PTGS1 PTK2B PTPN18 PYCARD QPRT RAB20 RAB3IL1 RAC2 RAPSN RENBP RGS1 RGS10 RGS14 RHBDF2 RNASE4 RPS6KA1 RTN4RL1 SELPLG SERPINF1 SH3BP1 SLA SLC15A3 SLC16A10 SLC2A5 SLCO2B1 SLCO4A1 SP110 SPP1 STAB1 STAT6 SULT1A1 SULT1A3 TBXAS1 TGFBI TGM2 TICAM1 TICAM2 TNFRSF1B TRPV2 TSPAN33 TXNIP TYROBP WAS ZFP36

Column: pone.0181349.s001.xlsx-Microglia-PD
Genes (154): ABCC3 ABI3 ADAP2 ADORA3 AIF1 ALOX5AP APBB1IP ARHGAP9 ARHGDIB ARL4C BANK1 BATF BATF3 C11orf96 C1QA C1QB C1QC C3AR1 CABLES1 CAPN3 CCDC88B CD14 CD163 CD22 CD33 CD4 CD5 CD53 CD74 CD83 CD84 CDH23 CEBPA CEBPB CLCF1 CMKLR1 CMTM7 CORO1A CSF1R CST3 CTSD CTSS CX3CR1 CXCL16 CYBA DNASE2 EFHD2 EMP3 FCER1G FOLR2 FYB1 GAL3ST4 GBGT1 GLIPR1 GNGT2 GPSM3 GRN GSDMD GUCA1A HEXA HEXB HFE HLA-DMB HLA-DOA HLA-DRB1 HLA-DRB5 HPN HSPA1A HSPA1B HVCN1 ICAM1 ICOSLG IKZF1 IL17RA IL1RN IL4R INPP5D IRAG2 ITGAE ITGB2 ITGB5 LAIR1 LAPTM5 LCP2 LRCH4 LST1 LY86 MAFB MLXIPL MS4A6A MS4A7 MYBPC3 NAB2 NEURL3 NFAM1 NFKBID NLRP1 NPL OLFML3 PARVG PIK3CD PILRA PILRB PLCB2 PLCG2 PLEK PLEKHO2 PRMT2IP PTAFR PTGS1 PTK2B PTPN18 QPRT RAB3IL1 RASA4 RASA4B RASAL3 RASSF5 RCAN1 RILPL2 S100A8 SELPLG SERPINF1 SH3BP1 SIGLEC6 SIGLEC7 SIRPA SLA SLC37A2 SLC7A7 SLCO2B1 SLCO4A1 SPHK1 SPP1 STAB1 STAT6 STING1 SULT1A1 SULT1A2 SULT1A3 SULT1A4 TGM2 TICAM2 TNFAIP2 TPBGL TREM2 TSPAN32 TSPAN33 TXNIP UCP2 VSIR WAS WDFY4 ZFP36

Column: pone.0181349.s001.xlsx-Neuron-AD
Genes (285): ABCC8 ABLIM3 ACHE ACTL6B ADCY1 ADRA2C AFF2 AJAP1 AMY1A AMY1B AMY1C AMY2A AMY2B ANKRD35 ARX ASPHD1 ASS1 ATP1A3 B4GALNT4 BAIAP3 BCL11A BCL11B BHLHE22 BSN C11orf87 CA10 CACNA1A CACNA1B CACNA2D1 CACNA2D2 CACNA2D3 CACNG2 CADPS CALB1 CALB2 CALN1 CAMK2B CASZ1 CBLN4 CCK CD24 CDH4 CDH7 CDH8 CELF3 CELF4 CELF5 CELF6 CELSR3 CHD5 CHGB CHRM3 CHRNB2 CLSTN2 CNKSR2 CNR1 CNTN3 CNTNAP2 CNTNAP4 CNTNAP5 COL6A2 CPNE4 CPNE5 CPNE7 CRABP2 CRMP1 CYGB CYP4X1 DCX DGKG DISP2 DLX1 DLX2 DNM1 DOC2B DPYSL5 DUSP14 DYNC1I1 EFNA3 EFNA5 ELAPOR1 ELAVL2 ELMOD1 EPHA7 ERC2 FAM131C FAT3 FGF9 FIBCD1 FIBIN FOXO6 FRMPD3 GABRA5 GABRG2 GAD1 GAD2 GAP43 GDA GDF5 GNG2 GPR21 GPR22 GPR26 GPR83 GPR88 GPRIN1 GPRIN3 GRIA1 GRIN1 GRIN2D GRIP2 GRM1 GRM2 HCN1 HCN3 HECW1 HLA-A HLA-B HLA-C HLA-E HLA-F HLA-G HS3ST5 HS6ST3 HSPA12A INA INSM2 IQSEC3 ISLR JPH4 KCNIP2 KCNIP4 KCNJ5 KCNK9 KCNMB2 KCNQ2 KCNQ5 KCNS2 KCNT1 KCTD16 KIAA0319 KLHDC8A KLHL29 L1CAM L3MBTL1 LHX6 LONRF2 LRFN5 LRRC3B LY6H MAGEL2 MAL2 MAST1 MICAL2 MLLT11 MME MMP24 MRAP2 MTUS2 MYT1L NAP1L2 NAPB NDRG4 NECAB1 NELL1 NEUROD1 NEUROD2 NEUROD6 NKX2-1 NOS1 NPTXR NPY NR2F2 NRG3 NRIP3 NRN1 NRXN3 NSG2 NXPH3 P2RX5 PCDHA2 PCDHA8 PCP4 PCSK1 PDE1A PEG3 PELI3 PGM2L1 PNMA2 PPFIA4 PRDM8 PRKAR1B PRMT8 PRRT2 RAB3B RAB3C RAB6B RADIL RAI2 RBFOX3 RBMS3 RELN RGMB RGS11 RIMS3 RIPOR2 RIT2 ROBO2 RTBDN RUNX1T1 RXFP1 SATB2 SCG2 SCN3B SCRT1 SCUBE3 SDK2 SEMA6C SERPINI1 SERTAD4 SGSM1 SLC12A5 SLC17A6 SLC2A13 SLC32A1 SLC6A15 SLC6A17 SLC6A7 SLC7A14 SNAP25 SNCB SP8 SPHKAP SPINT2 SPOCK1 SRRM4 SST SSTR2 STAC STK32B STMN2 STMN3 STXBP1 SV2B SYN2 SYNGR3 SYNPR SYP SYT1 SYT17 SYT3 SYT4 SYT5 SYT7 TAC3 TBR1 TCERG1L TMEM130 TMEM145 TMEM59L TMEM63C TMEM91 TRANK1 TRHDE TRIM66 TRPC4 TRPV6 TUBB3 TUFT1 UCHL1 UNC13A UNC5A UNC5D VGF VSNL1 VSTM2A VSTM2L VWA5A WSCD2 ZCCHC12 ZCCHC18 ZDHHC22 ZIC1 ZMAT4 ZNF385B

Column: pone.0181349.s001.xlsx-Neuron-MS
Genes (208): ABCC8 ABLIM3 ACTL6B ADCY1 ADCYAP1 AFF2 AGBL4 AJAP1 AMY1B AMY1C ANKRD35 ARX ASPHD1 ATP1A3 B4GALNT4 BAIAP3 BCL11A BCL11B BSN CA10 CACNA1A CACNA2D2 CACNA2D3 CACNG2 CADPS CALB2 CALN1 CAMK2B CBLN4 CCK CDH4 CDH7 CDH8 CDKL2 CELSR3 CHD5 CHGB CHRM3 CLSTN2 CNR1 CNTN3 CNTNAP2 CNTNAP4 CNTNAP5 COL24A1 CORT CPNE4 CPNE5 CRABP2 CRMP1 CYGB CYP4X1 DACT1 DCX DGKG DISP2 DLX1 DLX5 DNM1 DUSP14 DYNC1I1 ELAPOR1 ELAVL2 ELMOD1 EPHA3 FGF9 GABRA5 GABRG2 GAD1 GAD2 GAP43 GDA GNG2 GNRH1 GPR12 GPR22 GPR26 GPR83 GPR88 GREM2 GRIA1 GRIN1 GRM1 GRM2 HCN1 HCN3 HECW1 HLA-A HLA-B HLA-E HLA-F INA INSM2 ISLR2 JPH4 KCNB2 KCNC2 KCNIP4 KCNQ2 KCNT1 KCTD16 KCTD8 KIAA0319 L1CAM LEFTY1 LHX6 LIN28B LONRF2 LRFN5 LRRC3B MAGEL2 MAL2 MAST1 MICAL2 MLLT11 MMP24 MYT1L NAP1L2 NAPB NDRG4 NDST3 NELL1 NEUROD2 NEUROD6 NPTXR NPY NR2F2 NRG3 NRIP3 NRXN3 NSG2 NXPH2 OXTR PCP4 PCSK1 PDE1A PEG3 PELI3 PGM2L1 PKIB PNMA2 PPFIA4 PRDM8 PRKAR1B PRMT8 PRRT2 RAB6B RAI2 RELN RGMB RGS11 RIMS3 RIT2 ROBO2 RSPO3 RUNX1T1 SATB2 SCG2 SDK2 SEMA6C SERPINI1 SERTAD4 SLC12A5 SLC17A6 SLC2A13 SLC32A1 SLC6A15 SLC6A17 SLC6A7 SLC7A14 SNAP25 SNCB SPINT2 SST SSTR2 STK32B STMN2 STMN3 STXBP1 SV2B SYN2 SYNGR3 SYNPR SYP SYT1 SYT17 SYT3 SYT4 SYT5 TBR1 TCERG1L TIPE3 TMEM130 TMEM63C TRHDE TUBB3 TUFT1 UCHL1 UNC5A UPP2 VGF VIP VSNL1 YBX2 ZCCHC12 ZDHHC22 ZIC4 ZMAT4

Column: pone.0181349.s001.xlsx-Neuron-PD
Genes (202): ABCC8 ACTL6B ADCY1 AJAP1 ANKRD35 ASPHD1 ASS1 ATP1A3 BAIAP3 BCL11A BSN CA10 CACNA1A CACNA1B CACNA2D1 CACNA2D2 CACNG2 CADPS CALB2 CALN1 CAMK2B CCBE1 CCK CDH4 CELF3 CELF4 CELF5 CELSR3 CHD5 CHGB CHRM3 CHRNB2 CLSTN2 CNKSR2 CNTNAP2 CNTNAP4 CPNE4 CPNE5 CPNE7 CRABP2 CRMP1 CYGB DISP2 DLX1 DNM1 DOC2B DPYSL5 DUSP14 DYNC1I1 EFNA3 EFNA5 ELAVL2 ELMOD1 EPHA7 EPHA8 ERC2 FAT3 FGF9 FIBCD1 FIBIN GABRA5 GABRG2 GAD1 GAD2 GAP43 GDA GNG2 GPR12 GPR21 GRIA1 GRIN1 GRIP2 HECW1 HLA-A HLA-B HLA-C HLA-E HLA-F HLA-G HS6ST3 HSPA12A HTR3A INA INSM2 IQSEC3 JPH4 KCNIP2 KCNIP4 KCNK9 KCNQ2 KCNQ5 KCTD16 KLHDC8A KLHL29 L1CAM L3MBTL1 LHX6 LONRF2 LRFN5 LRRC3B LY6H MAL2 MAST1 MICAL2 MLLT11 MMP24 MRAP2 MTUS2 MYT1L NAP1L2 NAPB NDRG4 NELL1 NEUROD2 NEUROD6 NOS1 NPTXR NPY NRG3 NRIP3 NRN1 NRXN3 NSG2 NXPH3 NXPH4 PCDHA2 PCDHA8 PCP4 PCSK1 PDE1A PEG3 PELI3 PGM2L1 PLEK2 PNMA2 PPFIA4 PRKAR1B PRMT8 PRRT2 RAB3B RAB3C RAB6B RBFOX3 RELN RGMB RIMS3 RTBDN RUNX1T1 RXFP1 SATB2 SCG2 SCN3B SCRT1 SCUBE3 SDK2 SEMA6C SERPINI1 SGSM1 SLC12A5 SLC2A13 SLC6A17 SNAP25 SNCB SPHKAP SPINT2 SPOCK1 SRRM4 SST STAC STK32B STMN2 STMN3 STXBP1 SV2B SYN2 SYNGR3 SYNPR SYP SYT1 SYT17 SYT3 SYT4 SYT7 TAC3 TMEM130 TMEM59L TMEM63C TRPV6 TUBB3 UCHL1 UNC13A UNC5A VSNL1 VSTM2A VSTM2L VWA5A WSCD2 ZCCHC12 ZDHHC22 ZIC1 ZMAT4 ZNF385B

Column: pone.0181349.s001.xlsx-Newly_formed_oligodendrocyte-AD
Genes (348): ABCA2 ABLIM2 ABTB2 ACSL1 ACSL3 ADAM11 ADAM23 ADD1 ADO AGPAT4 ALAD ALDH3B1 ALOX5 AMD1 AMZ1 ANK3 ANKRD23 ANKRD28 ANKS1B ANO4 ARHGAP24 ARHGEF10 ARHGEF10L ARPC1A ASAP3 ASPDH ATCAY ATP10B ATP6V0A2 ATP7B ATP8B1 ATRN BACE1 BACE2 BCAR1 BCAS1 BCAT1 BCL7A BDH1 BMP4 BMP8B CACNB4 CADM2 CADM4 CAPN5 CASR CCNYL1 CD9 CDC37L1 CDH19 CDK18 CDV3 CEMIP2 CHADL CHN2 CHST3 CHST8 CLDN11 CNKSR3 CNP COL11A2 COL20A1 COL9A1 COL9A2 COL9A3 CPLX3 CPM CPOX CTNNAL1 CTPS1 CYFIP2 CYP27A1 CYP2J2 CYP3A4 CYP3A7 DCT DDR1 DENND11 DHCR24 DIP2A DIXDC1 DLG1 DLK2 DNAAF9 DOCK10 DOCK6 DOCK9 DPY19L1 DSCAM DYNLL2 EEIG1 EFS EHD3 ELAVL3 ELFN2 ELL2 ELOVL6 ELOVL7 EML1 ENPP2 ENPP4 ENTPD5 EPHB1 EPHX4 ERBB3 ERMN EXOG FA2H FAAH FAM3C FBXO32 FKTN FMNL2 FNTA FRMD4A FRMD5 FRYL FYN GAL3ST1 GAMT GAS7 GGCT GIPC1 GJC2 GLRB GLTP GNB4 GNG12 GNG4 GNPTAB GOLGA7 GP1BB GP2 GPR17 GPR176 GPR37 GRAMD2B GRIK2 GRIK3 GSTO2 HHIP HIPK2 HR IDH1 IFFO1 IFITM2 IFITM3 IL12RB1 INPP4A INPPL1 ITGB7 ITPR2 JAKMIP3 JAM3 KANK1 KATNAL1 KAZN KCNA1 KCNJ12 KCNQ3 KIAA1549 KIAA1549L KIAA1958 KIRREL3 KLHL2 KLHL5 KMT5A KNDC1 LCORL LGI3 LIMS2 LLGL1 LMTK1 LPAR1 LRMDA LRRC42 LRRC8B LSS MAG MAP6D1 MATN2 MCAM MICAL3 MICALL1 MIGA1 MINK1 MOBP MPZL1 MX1 NCAM1 NEO1 NEU4 NFASC NIPA1 NKAIN2 NKX2-2 ONECUT2 OSBPL1A OTUD7B PACS2 PADI2 PARVB PCBP4 PCDH17 PCDH7 PCDH9 PELI1 PEX5L PFN2 PHLDB1 PHYHIPL PIK3R3 PLEKHA1 PLEKHG3 PLEKHH1 PLEKHN1 PLK5 PLLP PLP1 PLPP2 PLXNB3 PNPLA3 PPFIBP2 PPM1L PPP1R16B PPP2R3A PRICKLE1 PRIMA1 PRKCQ PSAT1 PTGDS PTPN11 PTPN14 PTPRE PTPRO PUS7 PYCR1 RAB33A RAP1A RAP1GAP RAP2A RAPGEF1 RASAL1 REEP5 RGS16 RICTOR RND2 RNF122 RNF144A RRAS2 RTKN RUBCN S100A1 S100A6 S100B S1PR5 SCRG1 SEC14L5 SECISBP2L SELENOI SEMA4A SEMA4D SEMA4F SEMA5A SEMA6A SERINC5 SEZ6L SFTPC SGK2 SH3BP4 SH3GL3 SH3RF1 SHISA4 SHISAL1 SIRT2 SLC12A2 SLC16A8 SLC1A1 SLC22A23 SLC22A5 SLC25A29 SLC35F3 SLC44A1 SLC4A8 SLC6A8 SNX30 SORCS1 SOX10 SOX8 SPART SPSB1 SRCIN1 SRPK3 SS18L2 SSH3 ST18 STAM STEAP2 STK39 STRN SULF2 SUSD4 SYT11 SYTL2 SYTL5 TBC1D8 TCF7L2 THRA THSD4 TJAP1 TM7SF3 TMCC2 TMEFF2 TMEM108 TMEM117 TMEM125 TMEM132B TMEM141 TMEM151A TMEM163 TMPRSS3 TMPRSS5 TNR TNS3 TPPP TPRN TRIO TSPAN15 TSPAN17 TTLL7 TXNDC16 TYRO3 UBL3 UGT8 UNC5C USP20 UST VXN WASF1 WFIKKN1 WNT3 ZDHHC12 ZDHHC14 ZDHHC9 ZNF365 ZNF488 ZNF536 ZNF579

Column: pone.0181349.s001.xlsx-Newly_formed_oligodendrocyte-MS
Genes (229): ABCA2 ABLIM2 ACSL1 ACSL3 ADAM11 ADAM23 ADD1 AGPAT4 ALAD ALOX5 AMD1 ANK3 ANKRD28 ANKS1B ARHGAP24 ARHGEF10 ARPC1A ATCAY ATP6V0A2 ATP7B ATRN B3GNT6 BACE1 BCAR1 BCAS1 BCAT1 BCL7A CACNB4 CAPN5 CAPN6 CD9 CDC37L1 CDV3 CEMIP2 CHN2 CHST3 CILK1 CLDN14 CNKSR3 CNP COL9A1 COL9A2 CPLX3 CPOX CTNNAL1 CYFIP2 CYP27A1 CYP2J2 DHCR24 DIXDC1 DOCK10 DOCK6 DOCK9 DSCAM DYNLL2 EHD3 ELAVL3 ELL2 ELOVL6 EML1 ENPP2 ENPP4 ENPP6 EPHB1 ERBB3 FAAH FAM3C FBXO32 FMNL2 FNTA FRMD4A FRMD5 FYN GAL3ST1 GAMT GAS7 GIPC1 GLRB GLTP GNB4 GNG4 GNPTAB GOLGA7 GP1BB GPR37 GRAMD2B GSTO2 HIPK2 IDH1 IFITM2 IFITM3 INPP4A INPPL1 ITPR2 JAM3 KATNAL1 KCNA1 KCNJ12 KCNQ3 KIAA1958 KLHL2 KLHL5 KMT5A KNDC1 LGI3 LIMS2 LLGL1 LRRC42 LRRC8B LSS MAG MAP6D1 MATN2 MIGA1 MINK1 MOBP MPZL1 MX1 NCAM1 NCAM2 NEO1 NIPA1 NKX2-2 NKX6-2 OSBPL1A PACS2 PARVB PCBP4 PCDH17 PCDH7 PCDH9 PELI1 PEX5L PFN2 PHLDB1 PHYHIPL PLA2G4A PLEKHA1 PLEKHG3 PLEKHH1 PLP1 PLXNB3 PPFIBP2 PPP1R16B PPP2R3A PRICKLE1 PRKCQ PSAT1 PTGDS PTPN11 PTPRE PTPRO PUS7 RAB33A RAP1A RAP2A RAPGEF1 RASAL1 REEP5 RGS16 RICTOR RND2 RNF122 RRAS2 RTKN S100A1 S100A6 S100B SCRG1 SEMA4A SEMA4D SEMA4F SEMA5A SEMA6A SH3BP4 SH3GL3 SIRT2 SLC12A2 SLC1A1 SLC22A5 SLC25A29 SLC44A1 SLC4A8 SLC6A8 SORCS1 SOX10 SOX8 SPART SPSB1 SS18L2 SSH3 STAM STEAP1 STEAP2 STK39 STRN SULF2 SUSD4 SYT11 SYTL2 TBC1D8 TCF7L2 THRA TIMP4 TJAP1 TM7SF3 TMCC2 TMEFF2 TMEM108 TMEM117 TMEM125 TNS3 TPPP TRIO TSPAN17 TTLL7 TYRO3 UBL3 UGT8 UST VXN WASF1 WNT3 ZDHHC14 ZDHHC9 ZNF365 ZNF488 ZNF536 ZNF579

Column: pone.0181349.s001.xlsx-Newly_formed_oligodendrocyte-PD
Genes (255): ABCA2 ABLIM2 ABTB2 ACSL1 ACSL3 ADAM11 ADAM23 ADD1 ADO ALAD ALDH3B1 AMD1 ANK3 ANKRD28 ANKS1B ARHGEF10 ARPC1A ASAP3 ASPDH ATCAY ATP10B ATRN BACE1 BACE2 BCAR1 BCAS1 BCAT1 BCL7A CACNB4 CADM2 CAPN5 CASR CD9 CDV3 CHN2 CHST3 CHST8 CLDN11 CNP COL11A2 CPM CYFIP2 CYP27A1 CYP2J2 CYP3A4 CYP3A7 DDR1 DENND11 DHCR24 DIP2A DIXDC1 DLG1 DNAAF9 DOCK9 DSCAM DYNLL2 EEIG1 EHD3 ELAVL3 ELL2 ELOVL6 ENPP2 ENPP4 ERBB3 ERMN FA2H FAAH FAM3C FBXO32 FMNL2 FNTA FRMD4A FRMD5 FRYL FYN GAS7 GGCT GIPC1 GJC2 GLRB GLTP GNB4 GNG12 GNG4 GOLGA7 GP1BB GPR176 GPR37 GRAMD2B HHIP HIPK2 HR IDH1 IFFO1 IFITM2 IFITM3 IL12RB1 INPP4A INPPL1 JAM3 KANK1 KATNAL1 KAZN KCNA1 KCNQ3 KIAA1549L KIAA1958 KIRREL3 KLHL2 KLHL5 KNDC1 LGI3 LLGL1 LMTK1 LPAR1 LRRC8B LSS MAG MAP6D1 MCAM MICALL1 MINK1 MOBP MPZL1 MX1 NCAM1 NEO1 NFASC NIPA1 NIPAL4 ONECUT2 OSBPL1A OTUD7B PACS2 PADI2 PARVB PCBP4 PCDH17 PCDH7 PCDH9 PELI1 PEX5L PFN2 PHLDB1 PHYHIPL PIK3R3 PLEKHA1 PLEKHG3 PLEKHH1 PLLP PLP1 PPM1L PPP1R16B PPP2R3A PRICKLE1 PRIMA1 PRKCQ PSAT1 PTGDS PTPN11 PTPN14 PTPRE PYCR1 RAP1A RAP1GAP RAP2A RAPGEF1 RASAL1 REEP5 RGS16 RICTOR RND2 RNF122 RNF144A RUBCN S100A1 S100A6 S100B S1PR5 SCRG1 SEC14L5 SECISBP2L SELENOI SEMA4A SEMA4D SEMA4F SEMA5A SEMA6A SERINC5 SEZ6L SFTPC SH3BP4 SH3GL3 SH3RF1 SHISA4 SHISAL1 SIRT2 SLC12A2 SLC1A1 SLC22A23 SLC25A29 SLC44A1 SLC4A8 SLC6A8 SNX30 SOX10 SOX8 SPART SRCIN1 SS18L2 SSH3 STAM STEAP2 STK39 STRN SULF2 SUSD4 SYT11 SYTL2 TBC1D8 TCF7L2 THRA THSD4 TJAP1 TM7SF3 TMCC2 TMEFF2 TMEM108 TMEM125 TMEM132B TMEM141 TMEM151A TMPRSS3 TNR TNS3 TPPP TPRN TRIO TSPAN17 TTLL7 TYRO3 UBL3 UGT8 UNC5C USP20 VXN WASF1 WFIKKN1 ZDHHC12 ZDHHC14 ZDHHC9 ZNF365 ZNF488 ZNF536 ZNF579

Column: pone.0181349.s001.xlsx-Myelinating_Oligodendrocyte-AD
Genes (353): AACS ABCA2 ABHD4 ABLIM2 ACACA ACOT7 ACSL1 ACSS2 ACY3 ADAMTS2 ADAP1 ADCY5 ADI1 ADO ADSS1 AGPAT4 ALDH3B1 ANLN ANO4 APBB1 APLP1 APOD ARHGAP23 ARHGEF10 ARHGEF37 ARL2 ARPC1A ASPA ATG4C ATP10B BACE2 BCAS1 BNIP3 BPGM C10orf90 C8orf58 CA14 CA2 CAMK2A CAPN5 CARHSP1 CARNS1 CCDC13 CCDC74A CCDC74B CDC42EP2 CDH19 CDK18 CDR2 CENPB CFAP68 CHDH CLDN11 CLMN CMTM5 CNP CNTN2 CORO2B CPM CPOX CRTAC1 CRYAB CSRP1 CTNNA3 CTSK CYP27A1 CYP2J2 CYP51A1 CYTH1 DACT3 DAPK2 DBNDD2 DCPS DDR1 DEGS1 DHCR24 DIP2A DIRAS1 DNAJB2 DOCK5 DPY19L1 DYNC1LI2 EBP EFHD1 EFNB3 ELOVL1 ELOVL7 EML1 EML2 ENDOD1 ENOPH1 ENPP2 ENPP4 ENTPD5 EPHB1 ERBB3 ERMN EVI2A FA2H FAAH FAH FAM131B FAM177A1 FAM53B FARP2 FCHO1 FDPS FEZ1 FGD3 FKBP1A FNBP1 FNTB FRMD5 FRMD8 FTH1 GAL3ST1 GALNT6 GAMT GAS7 GCAT GGCT GJB1 GJC2 GLTP GNA12 GNAI1 GNG13 GNG7 GOLGA7 GP2 GPR37 GPR62 GPRC5B GRHPR GSN GSS GSTM2 GSTO2 GSTP1 GUK1 H2AJ HAPLN2 HCN2 HDAC11 HHATL HHIP HMOX2 HOXD1 IGSF8 IL12RB1 IL17RB INF2 IPO13 ITGB4 ITPK1 JAKMIP3 JAM3 JOSD2 JPH1 KCNA1 KCTD13 KIAA0930 KIF13B KIF1A KIF5A KLC1 KLHL2 KLK6 KNDC1 LARP6 LDB3 LDLRAP1 LGI3 LLGL1 LMTK1 LPAR1 LRRC28 MACROD1 MAG MAL MAP6D1 MAPK3 MAPK8IP1 MBP METRN MGST3 MICALL1 MID1IP1 MOBP MOG MON2 MYH14 NACAD NALF2 NDRG1 NINJ2 NIPA1 NKAIN1 NKAIN2 NMRAL1 NOL3 NPB NRSN1 NUDT16 NUDT4 OMG OPALIN OSBPL1A OTUD7B PACS2 PADI2 PARM1 PCBP4 PCDH9 PCYT2 PDE6D PDE8A PDK3 PDLIM2 PEA15 PEDS1 PEX5L PHACTR1 PHLDA3 PHLDB1 PIGQ PIGZ PINK1 PKD2L1 PKP4 PLAAT3 PLD6 PLEKHB1 PLEKHG3 PLEKHH1 PLIN3 PLLP PLP1 PLPP2 PPFIA3 PPP1R14A PPP1R16B PPP2R2C PRIMA1 PRKCZ PRR18 PRRG1 PSAT1 PTPDC1 PVALB QDPR R3HCC1 RAB33A RAB37 RAPGEF4 RASAL1 RFFL RFTN1 RHOG RHOU RNF13 RNF220 RPH3A RTKN S100B S1PR5 SBF1 SCCPDH SCD SCRN1 SEC14L5 SECISBP2L SELENOW SEMA4D SERPINB1 SFTPC SGK2 SH3GL3 SHISA4 SHROOM3 SIRT2 SLAIN1 SLC25A1 SLC33A2 SLC34A3 SLC44A1 SLC45A3 SLC48A1 SLC4A2 SLC5A11 SLCO3A1 SNX15 SNX33 SPART SPOCK3 SRCIN1 SRD5A1 SS18L2 SSPN ST6GALNAC3 STMN4 STX2 SV2A SVIP SYNJ2 SYNPO SYTL2 TALDO1 TBC1D9B TESK2 TF THBS3 TLCD3A TLE5 TMBIM1 TMCC2 TMEFF2 TMEM117 TMEM125 TMEM141 TMEM151A TMEM205 TMEM63A TMOD1 TNFRSF13C TP53INP2 TPD52 TPPP TPPP3 TPRN TRAK2 TRIM13 TRIM36 TSC22D4 TSPAN15 TSPAN17 TTLL7 TTYH2 TYRO3 UBE2D1 UGT8 UNC5B USP30 USP54 VMP1 WNT3 WRAP53 WSCD1 YPEL2 ZBTB47 ZBTB7B ZCCHC17 ZDHHC9

Column: pone.0181349.s001.xlsx-Myelinating_Oligodendrocyte-MS
Genes (235): AACS ABCA2 ABCB10 ABLIM2 ACACA ACOT7 ACSL1 ACSS2 ADAM19 ADI1 ADRA1D AGPAT4 ANLN APLP1 APOD ARHGEF10 ARL2 ARPC1A ARSG ASPA ATG4C BCAS1 BNIP3 BPGM CA2 CAMK2A CAPN5 CARHSP1 CCDC74A CCDC74B CDR2 CENPB CLDN14 CMTM5 CNP CNTN2 CORO2B CPOX CRYAB CSRP1 CTSK CYP27A1 CYP2J2 CYP51A1 DAPK2 DCPS DEGS1 DHCR24 DIRAS1 DNAJB2 DUSP19 DYNC1LI2 EBP EFHD1 EFNB3 ELOVL1 EMILIN2 EML1 EML2 ENPP2 ENPP4 EPHB1 ERBB3 EVI2A FAAH FAH FARP2 FCHO1 FDPS FEZ1 FGD3 FKBP1A FNBP1 FNTB FRMD5 FTH1 GAL3ST1 GAMT GAS7 GCAT GLTP GNAI1 GNG13 GNG7 GOLGA7 GPR37 GPRC5B GRHPR GSN GSS GSTM2 GSTO2 GSTP1 GUK1 H2AJ HDAC11 HS3ST1 IGSF8 IL17RB IPO13 ITGB4 ITPK1 JAM3 JOSD2 JPH1 KCNA1 KCNK13 KCTD13 KIF13B KIF1A KIF5A KLHL2 KNDC1 LARP6 LGI3 LLGL1 LRRC28 MAG MAL MAP6D1 MAPK3 MAPK8IP1 MBP METRN MGST3 MID1IP1 MOBP MON2 MYH14 NDRG1 NINJ2 NIPA1 NKX6-2 NOL3 NUDT16 NUDT8 OMG OSBPL1A PACS2 PCBP4 PCDH9 PCYT2 PDE6D PDE8A PDK3 PEA15 PEX5L PHACTR1 PHLDA3 PHLDB1 PIGA PIGQ PIGZ PINK1 PKD2L1 PKP4 PLA2G4A PLEKHB1 PLEKHG3 PLEKHH1 PLP1 PPFIA3 PPP1R14A PPP1R16B PPP2R2C PRKCZ PRRG1 PSAT1 PTPDC1 PVALB QDPR RAB33A RAPGEF4 RASAL1 RFFL RHOG RHOU RHPN2 RNF13 RPH3A RTKN S100B SACK1F SBF1 SCCPDH SCD SCRN1 SELENOW SEMA4D SERPINB1 SH3GL3 SIRT2 SLC25A1 SLC33A2 SLC44A1 SLC4A2 SLCO3A1 SNX15 SPART SRD5A1 SS18L2 SSPN STMN4 SV2A SYNJ2 SYTL2 TALDO1 TDO2 TESK2 TF TLCD3A TLE5 TMBIM1 TMCC2 TMEFF2 TMEM117 TMEM125 TMEM74 TMOD1 TP53INP2 TPD52 TPPP TRAK2 TRIM36 TSC22D4 TSPAN17 TTLL7 TTYH2 TYRO3 UGT8 USP54 WNT3 YPEL2 ZCCHC17 ZDHHC9

Column: pone.0181349.s001.xlsx-Myelinating_Oligodendrocyte-PD
Genes (278): AACS ABCA2 ABHD4 ABLIM2 ACACA ACOT7 ACSL1 ACSS2 ADAP1 ADCY5 ADI1 ADO ALDH3B1 ANLN APBB1 APLP1 APOD ARHGAP23 ARHGEF10 ARHGEF37 ARL2 ARPC1A ASPA ATG4C ATP10B BACE2 BCAS1 BNIP3 CA14 CA2 CAMK2A CAPN5 CARHSP1 CARNS1 CDC42EP2 CDR2 CFAP68 CHDH CLDN11 CLMN CMTM5 CNP CNTN2 CORO2B CPM CRYAB CSRP1 CTSK CYP27A1 CYP2J2 CYP51A1 DACT3 DAPK2 DBNDD2 DDR1 DHCR24 DIP2A DIRAS1 DNAJB2 DOCK5 DYNC1LI2 EBP EFHD1 EFNB3 ELOVL1 ENDOD1 ENOPH1 ENPP2 ENPP4 ERBB3 ERMN EVI2A FA2H FAAH FAM131B FAM178B FAM53B FARP2 FDPS FEZ1 FKBP1A FNBP1 FNTB FRMD5 FTH1 GAS7 GCAT GGCT GJB1 GJC2 GLTP GNA12 GNAI1 GNG7 GOLGA7 GPR37 GPRC5B GRHPR GSN GSS GSTM2 GSTP1 GUK1 H2AJ HAPLN2 HDAC11 HHATL HHIP HMOX2 HOXD1 IGSF8 IL12RB1 IL17RB INF2 IPO13 ITGB4 ITPK1 JAM3 JPH1 KCNA1 KCTD13 KIAA0930 KIF13B KIF1A KIF5A KLC1 KLHL2 KLK6 KNDC1 LARP6 LGI3 LLGL1 LMTK1 LPAR1 LRRC28 MAG MAL MAP6D1 MAPK3 MAPK8IP1 MBP METRN MGST3 MICALL1 MID1IP1 MOBP MOG MYH14 NACAD NALF2 NDRG1 NINJ2 NIPA1 NIPAL4 NMRAL1 NPB NRSN1 NUDT16 NUDT4 OMG OPALIN OSBPL1A OTUD7B PACS2 PADI2 PARM1 PCBP4 PCDH9 PCYT2 PDE6D PDE8A PDK3 PDLIM2 PEA15 PEDS1 PEX5L PHACTR1 PHLDA3 PHLDB1 PIGZ PINK1 PKP4 PLAAT3 PLD6 PLEKHB1 PLEKHG3 PLEKHH1 PLIN3 PLLP PLP1 PPFIA3 PPP1R16B PPP2R2C PRIMA1 PRKCZ PRR18 PSAT1 PVALB QDPR R3HCC1 RASAL1 RFTN1 RHOG RHOU RNF13 RNF220 RPH3A S100B S1PR5 SBF1 SCCPDH SCD SCRN1 SEC14L5 SECISBP2L SELENOW SEMA4D SFTPC SH3GL3 SHISA4 SIRT2 SLAIN1 SLC25A1 SLC44A1 SLC45A3 SLC48A1 SLC5A11 SLCO3A1 SNX33 SPART SRCIN1 SS18L2 SSPN STMN4 STX2 SV2A SVIP SYNJ2 SYNPO SYTL2 TALDO1 TBC1D9B TF TLE5 TMBIM1 TMCC2 TMEFF2 TMEM125 TMEM141 TMEM151A TMEM205 TMEM63A TMOD1 TNFRSF13C TP53INP2 TPD52 TPPP TPPP3 TPRN TRAK2 TRIM13 TSC22D4 TSPAN17 TTLL7 TTYH2 TYRO3 UGT8 UNC5B USP30 USP54 VMP1 WRAP53 WSCD1 YPEL2 ZBTB47 ZBTB7B ZCCHC17 ZDHHC9
